Source: Rummagene, which extracts columns of genes from supplementary tables. Genes are given as human symbols even where the study used another organism, and not in the table's order.

Genes (6): ESRRG, HSF1, NR2F1, ONECUT2, POU5F1, SP1
Column: 12861_2015_Article_85.nxml--Factor_binding_motif
Caption: the reference, with the two most significant results being found in the SPCI (Table **3**)  De novo motifs in Sry flanking sequences have potential to bind known transcription factorsSP1POU5F1NR2F1ESRRGONECUT2HSF1

Paper: PMC4595323
